Paper: PMC3466144
Source: Rummagene, which extracts columns of genes from supplementary tables. Genes are given as human symbols even where the study used another organism, and not in the table's order.

Column: 2040-7378-4-9.nxml--Gene
Caption: in the hCMEC/D3 cell line, we determined expression levels for samples which had undergone **2**  Expression and regulation of ABC transporters in the immortalised human brain microvascular endothelial cell line hCMEC/D3 after hypoxia and after ischemia/reperfusionABCA1ABCA2ABCA3ABCA4ABCA5ABCA6ABCA7ABCA8ABCA9ABCA10ABCB1ABCB2ABCB3ABCB6ABCB7ABCB8ABCB9ABCB10ABCC1ABCC2ABCC3ABCC4ABCC5ABCC10ABCD1ABCD3ABCD4ABCE1ABCF1ABCF2ABCF3ABCG1ABCG2
Genes (33): ABCA1, ABCA10, ABCA2, ABCA3, ABCA4, ABCA5, ABCA6, ABCA7, ABCA8, ABCA9, ABCB1, ABCB10, ABCB6, ABCB7, ABCB8, ABCB9, ABCC1, ABCC10, ABCC2, ABCC3, ABCC4, ABCC5, ABCD1, ABCD3, ABCD4, ABCE1, ABCF1, ABCF2, ABCF3, ABCG1, ABCG2, TAP1, TAP2
